Gene lists read by software from the paper's tables and supplementary files (Rummagene). Names were converted to human gene symbols, whatever the organism studied; row order is not kept.

Genes (6): C2, C3, C4A, C5, C6, C7
Column: fpsyg-15-1401535.nxml-Table_3-Unnamed_0

Paper: PMC11234352
